Paper: PMC4534324
Gene lists read by software from the paper's tables and supplementary files (Rummagene). Names were converted to human gene symbols, whatever the organism studied; row order is not kept.

Column: v1.xml-Table_1-Gene
Genes (6): IGF1 GFAP PDGFA HPRT1 IL18 CNP
